Paper: PMC9055702 (part 3 of 3)
Gene lists read by software from the paper's tables and supplementary files (Rummagene). Names were converted to human gene symbols, whatever the organism studied; row order is not kept.

Column: 13046_2022_2367_MOESM2_ESM.xlsx-Tab18-genes
Caption: Cell lines were obtained from different sources including: DSMZ (KELLY, LAN-5, CHP-**1**)  Additional file 2
Genes (223): ABCA12, ABCA5, ABCA6, ABLIM3, ADCY2, ADRB2, AHR, AK5, ALDOC, ANKRD29, ANXA2, AOAH, APOL2, ARHGAP11A, ARHGEF3, ASS1, ATP1A3, ATP1B1, ATP6V1B2, AXL, BAMBI, BARD1, BAZ1A, BIRC3, BMAL1, BUB1, C7, CACNA2D3, CAMKV, CBS, CCBE1, CCL19, CCNB1IP1, CD163L1, CD1C, CD74, CD9, CDC6, CDCA7, CDH18, CENPF, CGNL1, CHD5, CHEK1, CHRNA3, CKAP2, CKAP2L, CKS2, CLU, CORO2B, CPAP, CPEB1, CPEB4, CPLX3, CPNE7, CSRP2, CYB561, DBF4, DDX1, DIAPH3, DIPK1A, DIRAS3, DKK3, DLC1, DLL3, DLX5, DNASE1L3, DNER, DPP6, DSCC1, DTL, DUSP4, DYNC1I1, ECEL1, EDIL3, EPB41L1, EPB41L4B, FABP3, FABP7, FANCA, FBXO5, FGL2, FOS, FSTL5, GATM, GCH1, GFRA3, GLDC, GNG12, GNG4, GPR158, GTSE1, H1-2, H2AC21, H2BC3, H4C2, HIVEP2, HMGB2, HOXD10, HPCAL4, HS3ST5, HS6ST3, IFIT2, IGF2BP3, IL13RA1, IL7, IL7R, ISLR2, KCND2, KCNIP4, KIAA0319, KIAA0513, KIF11, KIF15, KIF23, KIF2C, KIF4A, KNTC1, LAYN, LGI4, LMO3, LRGUK, LRRN1, LY75, MAP1A, MATN2, MCM2, MCM5, MDGA1, MFSD1, MGAT4C, MKI67, MYOT, NCAN, NEIL3, NETO2, NFIB, NPFF, NTRK1, NTRK3, NUF2, ODC1, OSBPL3, OSTF1, PBK, PCSK1, PDE11A, PDZRN3, PLAGL1, PLPP1, POLE2, PON2, PPP2R2B, PRICKLE2, PRIM1, PRKCB, PRPH, PRUNE2, PTN, PTPRH, PTPRM, PTTG1, QPCT, RAB3B, RAB6B, RAD18, RCAN2, RFC3, RFC5, RGS5, RGS9, RPL29, RPS5, RPUSD4, S100B, SAMD9, SCG2, SCN2A, SELENOP, SEMA3E, SGK1, SLC15A3, SLC18A2, SLC30A3, SLIT1, SLITRK4, SMARCC1, SNRPN, SORBS2, SORCS1, SPC24, SPOCK2, STX12, SULF2, SV2B, SYNPR, SYT13, TEK, TGFBR2, TLE4, TLN2, TMBIM1, TMEM176A, TNFAIP3, TNFRSF10B, TPPP3, TPX2, TRMT9B, TROAP, TTK, TWIST1, TYMS, UBE2T, UTRN, VSTM2A, XKR4, XRCC2, ZCCHC17, ZNF124, ZNF239, ZNF519, ZNF536, ZNF695
